Source: Rummagene, which extracts columns of genes from supplementary tables. Genes are given as human symbols even where the study used another organism, and not in the table's order.

Genes (7): SIRT1, SIRT7, SIRT3, SIRT4, SIRT6, SIRT2, SIRT5
Column: foods-11-02955.nxml--Type

Paper: PMC9563801
